Gene lists read by software from the paper's tables and supplementary files (Rummagene). Names were converted to human gene symbols, whatever the organism studied; row order is not kept.

Genes (1867): AAAS, AAR2, ABCB10, ABCD3, ABCE1, ABCF1, ABCF2, ABHD10, ACACA, ACAD11, ACAD9, ACADVL, ACIN1, ACLY, ACSL1, ACSL3, ACSL4, ACTA1, ACTB, ACTL6A, ACTN4, ACTR1A, ADAM10, ADAMTS1, ADAR, ADD1, ADD3, ADNP, AFF3, AFF4, AFG3L2, AGK, AGPAT2, AGPS, AGTPBP1, AHCY, AHCYL1, AHCYL2, AIFM1, AIMP1, AIMP2, AK2, AKAP12, AKAP13, AKAP8, AKAP8L, ALB, ALDH18A1, ALDH3A2, ALDOA, ALG1, ALG5, ALYREF, ANAPC1, ANAPC4, ANAPC7, ANKHD1-EIF4EBP3, ANKLE2, ANP32B, ANXA2, AP2A1, AP2A2, AP2B1, AP2M1, AP2S1, AP3B1, AP3D1, AP3M1, AP3M2, AP3S1, AP3S2, APEX1, API5, APP, AQR, ARAF, ARCN1, ARF1, ARGLU1, ARHGAP10, ARHGAP17, ARHGAP35, ARHGEF1, ARHGEF2, ARID1A, ARID1B, ARID2, ARID3B, ARL1, ARL6IP4, ARL6IP5, ARL8A, ARPIN-AP3S2, ARRB2, ASCC2, ASCC3, ASH2L, ASPH, ASPM, ATAD3A, ATAD3B, ATP1A1, ATP1B3, ATP2A2, ATP2B1, ATP5F1A, ATP5F1B, ATP5F1C, ATP5MF-PTCD1, ATP5PB, ATP5PD, ATP5PO, ATXN10, ATXN2L, AURKB, B4GAT1, BACC1, BAG2, BAG3, BAG5, BAG6, BANF1, BASP1, BAZ1A, BAZ1B, BAZ2A, BCAP31, BCAS2, BCCIP, BCKDK, BCL2L2-PABPN1, BCL7A, BCLAF1, BICRA, BICRAL, BLTP3A, BMS1, BPTF, BRAT1, BRD2, BRD3, BRD4, BRD7, BRI3BP, BRIX1, BRMS1L, BRPF1, BSG, BTAF1, BTF3, BUB3, BUD31, BYSL, BZW1, BZW2, C11orf58, C19orf53, C1QBP, C1orf35, C2CD5, CACYBP, CAD, CADM1, CALR, CALU, CAND1, CANX, CAP1, CAPRIN1, CAPZA1, CAPZA2, CAPZB, CARMIL1, CASK, CAVIN1, CBR1, CBS, CBX2, CBX3, CBX5, CC2D1A, CCAR1, CCAR2, CCDC124, CCDC138, CCDC47, CCDC86, CCNT1, CCT2, CCT3, CCT4, CCT5, CCT6A, CCT6B, CCT7, CCT8, CD2BP2, CDC16, CDC27, CDC42, CDC42BPA, CDC42EP1, CDC45, CDC5L, CDC7, CDC73, CDIPT, CDK1, CDK11A, CDK11B, CDK12, CDK18, CDK5, CDK5RAP1, CDK5RAP3, CDK9, CDKAL1, CDKN2A, CEBPZ, CEP170, CEPT1, CETN2, CHAF1A, CHAF1B, CHAMP1, CHD1, CHD3, CHD4, CHD7, CHD8, CHD9, CHERP, CHLSN, CHPF2, CHST14, CHTF18, CIBAR1, CIRBP, CISD2, CIT, CKAP4, CKAP5, CKB, CLINT1, CLPB, CLTA, CLTC, CLTCL1, CMAS, CMTR1, CNN3, CNOT1, CNOT10, CNOT11, CNOT2, CNP, COIL, COLGALT1, COPA, COPB1, COPB2, COPE, COPG2, COPS4, COQ8A, COQ8B, COX15, COX4I1, COX5A, CPNE1, CPSF1, CPSF2, CPSF3, CPSF6, CPSF7, CPT2, CPVL, CREBBP, CRKL, CS, CSDE1, CSE1L, CSK, CSN1S1, CSNK1A1, CSNK1A1L, CSNK1E, CSNK2A1, CSNK2A2, CSNK2B, CSRP2, CSTF1, CSTF2, CSTF3, CTBP1, CTBP2, CTNNA1, CTNNB1, CTNNBL1, CTNND1, CTPS1, CTR9, CTSB, CTSC, CTSD, CTTN, CUL2, CUL4A, CUL4B, CUL9, CWC22, CWC25, CWC27, CWF19L1, CWF19L2, CXXC1, CYB5R3, CYBA, CYFIP2, CYP4X1, DAP3, DARS1, DARS2, DAZAP1, DBR1, DCAF10, DCAF5, DCAF7, DCAF8, DCAKD, DCTN1, DCTN2, DCUN1D5, DDB1, DDOST, DDRGK1, DDX1, DDX17, DDX18, DDX20, DDX21, DDX23, DDX24, DDX27, DDX39B, DDX3X, DDX41, DDX42, DDX46, DDX47, DDX49, DDX5, DDX50, DDX52, DDX54, DDX55, DDX56, DDX6, DEK, DENND4C, DGKE, DHRS7B, DHX15, DHX16, DHX29, DHX30, DHX40, DHX8, DHX9, DIAPH1, DIAPH3, DICER1, DIDO1, DIMT1, DIP2A, DIP2B, DIPK1B, DIPK2A, DIS3, DKC1, DLST, DMAP1, DNAAF5, DNAJA1, DNAJA2, DNAJA3, DNAJB1, DNAJB11, DNAJB12, DNAJB6, DNAJC1, DNAJC10, DNAJC11, DNAJC3, DNAJC7, DNAJC8, DNAJC9, DNM1L, DNM2, DNMT1, DNMT3A, DNTTIP1, DOCK7, DPF2, DPM1, DPY30, DPYSL2, DPYSL3, DPYSL5, DR1, DRG1, DROSHA, DSP, DUSP14, DUT, DVL2, DYNC1H1, DYNC1I2, DYNC1LI1, DYNLRB1, EAF1, EBNA1BP2, EBP, ECD, ECH1, ECPAS, ECSIT, EDC4, EDF1, EED, EEF1A1, EEF1A2, EEF1B2, EEF1D, EEF1E1, EEF1G, EEF2, EFTUD2, EGLN1, EHMT2, EIF1AY, EIF2AK2, EIF2S1, EIF2S2, EIF2S3, EIF3A, EIF3B, EIF3C, EIF3D, EIF3E, EIF3F, EIF3G, EIF3H, EIF3I, EIF3J, EIF3K, EIF3L, EIF3M, EIF4A1, EIF4A3, EIF4B, EIF4E, EIF4E2, EIF4ENIF1, EIF4G1, EIF4G2, EIF4G3, EIF4H, EIF5A, EIF5B, EIF6, ELAC2, ELAVL1, ELL, ELL3, ELOA, ELP1, ELP3, EMC1, EMD, EMG1, EML4, ENAH, ENO1, ENPP3, ENTR1, EP300, EP400, EPB41, EPB41L1, EPB41L2, EPB41L3, EPB41L5, EPC1, EPHX4, EPM2A, EPPK1, EPRS1, ERAL1, ERBIN, ERCC2, ERCC3, ERICH1, ESPL1, ESRRA, ESYT1, ESYT2, ETF1, ETFA, EWSR1, EXOC1, EXOC3, EXOC4, EXOSC10, EXOSC2, EXOSC6, EZR, FAM120B, FAM133B, FAM162A, FAM32A, FANCD2, FANCI, FAR1, FAR2, FARP1, FARP2, FARSA, FARSB, FASN, FASTKD2, FASTKD4, FASTKD5, FBL, FBXO3, FDFT1, FECH, FEN1, FHL2, FHL3, FIBP, FIP1L1, FKBP3, FKBP4, FKBP8, FLII, FLNA, FLNB, FN3KRP, FOXRED1, FRG1, FTSJ3, FUBP1, FUS, FXR1, FXR2, G3BP1, G3BP2, GADD45GIP1, GANAB, GAPDH, GARRE1, GART, GATAD2A, GATAD2B, GBF1, GCN1, GDI2, GEMIN4, GEMIN5, GFPT1, GGH, GHDC, GID8, GIGYF2, GLA, GLUD1, GLYR1, GMPS, GNA11, GNAI3, GNAS, GNB1, GNL2, GNL3, GNL3L, GNS, GOLGA4, GOLGB1, GPATCH4, GPATCH8, GPC4, GPKOW, GRAMD1A, GRSF1, GRWD1, GSPT1, GTF2F1, GTF2F2, GTF2H2C_2, GTF2H3, GTF2H4, GTF2I, GTF3C1, GTF3C2, GTF3C3, GTF3C4, GTF3C5, GTPBP1, GTPBP4, GXYLT1, H1-0, H1-10, H1-2, H1-3, H2AC1, H2AC19, H2AC8, H2AZ1, H2BC3, H2BC5, H3-3A, H3C13, H3C7, H4C11, HACD3, HACL2, HADHA, HADHB, HAGH, HARS1, HAUS8, HAX1, HBS1L, HCFC1, HDAC1, HDAC2, HDAC6, HDGF, HDGFL2, HDHD5, HDLBP, HEATR1, HELLS, HELZ, HEXB, HGH1, HIRA, HIRIP3, HK1, HK2, HKDC1, HLA-A, HLA-B, HLA-C, HLTF, HMGA1, HMGA2, HMGB1, HMGB2, HMGB3, HNRNPA0, HNRNPA1, HNRNPA2B1, HNRNPA3, HNRNPAB, HNRNPC, HNRNPD, HNRNPDL, HNRNPF, HNRNPH1, HNRNPH2, HNRNPH3, HNRNPK, HNRNPL, HNRNPLL, HNRNPM, HNRNPR, HNRNPU, HNRNPUL1, HNRNPUL2, HOXA5, HOXC11, HP1BP3, HPS6, HRC, HRNR, HSD17B10, HSD17B11, HSD17B12, HSD17B4, HSP90AA1, HSP90AB1, HSP90B1, HSPA1B, HSPA4, HSPA5, HSPA8, HSPA9, HSPB1, HSPBP1, HSPD1, HSPH1, HTATSF1, HUWE1, IARS1, ICE1, IFT172, IGF2BP1, IGF2BP2, IGF2BP3, IK, IL1RAPL1, ILF2, ILF3, IMMT, IMPDH2, INA, INF2, ING3, INPP5F, INPPL1, INTS1, INTS14, INTS3, INTS4, INTS5, INTS9, IPO11, IPO5, IPO7, IPO8, IQGAP1, IQGAP2, IQGAP3, IQSEC1, IRAK1, IRS4, IWS1, JMJD6, JPH1, KANK2, KARS1, KAT7, KCMF1, KCTD3, KDM1A, KDM3B, KHDRBS1, KHSRP, KIF11, KIF20B, KIF23, KIF2A, KIF2C, KIF5B, KLC2, KLF16, KLHL21, KMT2A, KNOP1, KPNA1, KPNA2, KPNA3, KPNA4, KPNA6, KPNB1, KRR1, KRT1, KRT10, KRT14, KRT18, KRT19, KRT2, KRT5, KRT6A, KRT77, KRT8, KRT80, KRT9, KTN1, LANCL1, LARP1, LARP4, LARP7, LARS1, LAS1L, LBR, LCP1, LDHA, LDHB, LEMD3, LEO1, LETM1, LETMD1, LGALS3BP, LGMN, LIG1, LIG3, LIPA, LMBR1, LMF2, LMNA, LMNB1, LMNB2, LONP1, LONP2, LRCH2, LRP1, LRP2, LRPAP1, LRPPRC, LRRC1, LRRC40, LRRC41, LRRC47, LRRC59, LRTM3, LRWD1, LSM1, LSM12, LSM14A, LSM3, LSM4, LTN1, LTV1, LUC7L, LUC7L2, LUC7L3, LYAR, MACF1, MACROH2A1, MACROH2A2, MAD2L1, MAD2L2, MADD, MAEL, MAGED2, MAGOH, MAIP1, MANF, MAP1B, MAP1S, MAP4, MAP4K4, MAPRE1, MARCKS, MARS1, MASTL, MAT2A, MATR3, MAZ, MBD3, MBLAC2, MCCC2, MCM2, MCM3, MCM3AP, MCM4, MCM5, MCM6, MCM7, MCTS1, MDC1, MDH2, MDN1, MECP2, MED1, MED14, MED15, MED19, MED21, MED23, MED4, MEPCE, METTL17, MFAP1, MICOS13, MICU1, MICU2, MINK1, MKI67, MKLN1, MLLT1, MLLT11, MLLT3, MMS19, MOGS, MON2, MORC2, MORF4L1, MORF4L2, MOV10, MRE11, MRPL11, MRPL12, MRPL14, MRPL18, MRPL24, MRPL28, MRPL3, MRPL4, MRPL40, MRPL44, MRPL46, MRPS11, MRPS12, MRPS17, MRPS2, MRPS22, MRPS23, MRPS24, MRPS25, MRPS26, MRPS27, MRPS28, MRPS31, MRPS34, MRPS35, MRPS6, MRPS9, MRRF, MRTO4, MSH2, MSH3, MSH4, MSH6, MSI1, MSI2, MSN, MTA1, MTA2, MTA3, MTARC2, MTDH, MTHFD1, MTHFD1L, MTHFD2, MTMR11, MTOR, MTREX, MVB12A, MVB12B, MYBBP1A, MYCBP, MYEF2, MYH10, MYH9, MYL12B, MYL6, MYO10, MYO6, MZT2A, MZT2B, NACA, NAP1L1, NAP1L4, NARS1, NARS2, NAT10, NAXE, NBAS, NBN, NCAPD2, NCAPD3, NCAPG, NCAPG2, NCAPH, NCBP1, NCLN, NDC1, NDUFA10, NDUFA13, NDUFA5, NDUFA9, NDUFAF2, NDUFAF4, NDUFB10, NDUFS1, NDUFS2, NDUFS3, NDUFS7, NEDD1, NEFL, NELFA, NELFB, NELFE, NFATC2IP, NFKBIL1, NFYC, NIFK, NIPBL, NIPSNAP1, NIPSNAP2, NKAP, NKRF, NKX2-1, NME1, NME1-NME2, NME4, NMT1, NOB1, NOC2L, NOC3L, NOC4L, NOL11, NOL6, NOL9, NOLC1, NOMO1, NOMO2, NONO, NOP14, NOP16, NOP2, NOP56, NOP58, NOS1AP, NOSIP, NPHP1, NPM1, NR2F1, NRP1, NSA2, NSD3, NSMCE4A, NSRP1, NSUN2, NT5DC2, NTHL1, NTPCR, NUBP2, NUCKS1, NUCLEOLIN, NUDC, NUDT16L1, NUDT21, NUFIP2, NUMA1, NUP107, NUP133, NUP153, NUP155, NUP160, NUP188, NUP205, NUP210, NUP214, NUP50, NUP54, NUP62, NUP85, NUP88, NUP93, NUTM1, OAT, OBSL1, OGFR, OGT, OLA1, OPA1, ORC3, OSBPL8, P4HA1, P4HB, PA2G4, PABPC1, PABPC4, PABPN1, PAF1, PAICS, PALD1, PAN2, PARD3, PARP1, PARP2, PAXIP1, PBDC1, PBRM1, PBX1, PCBP1, PCBP2, PCMT1, PCNA, PCSK6, PCYOX1, PDAP1, PDCD11, PDCD2, PDCD2L, PDCD4, PDCD6, PDE12, PDIA3, PDIA4, PDIA6, PDK3, PDLIM5, PDLIM7, PDS5A, PDS5B, PEF1, PELO, PELP1, PES1, PEX6, PFDN2, PFDN5, PFKL, PFKM, PFKP, PGAM5, PGRMC1, PHB1, PHB2, PHC2, PHF14, PHF3, PHF6, PHF8, PHGDH, PHIP, PHKA1, PHKA2, PHKB, PHKG2, PHLDB3, PI4KA, PIK3C2A, PIN4, PIP5K1A, PKM, PKN3, PLCD3, PLCG1, PLD3, PLEC, PLOD1, PLRG1, PML, PNISR, PNKD, PNKP, PNN, PNO1, PNPLA6, POGZ, POLA1, POLD1, POLDIP2, POLDIP3, POLR1A, POLR1C, POLR1F, POLR2A, POLR2B, POLR2E, POLR2L, POLR3A, POLR3B, POLR3C, POLR3D, POLR3E, POLRMT, PON2, POP1, PPA1, PPA2, PPFIA1, PPFIBP1, PPIA, PPIB, PPIH, PPIL4, PPIP5K2, PPM1G, PPOX, PPP1CA, PPP1CB, PPP1CC, PPP1R10, PPP2CA, PPP2R1A, PPP2R1B, PPP2R2A, PPP6R3, PPT1, PQBP1, PRAF2, PRC1, PRCC, PRDX1, PRDX2, PRDX3, PRIM2, PRKAR1A, PRKDC, PRMT1, PRMT3, PRMT5, PRORP, PRP4K, PRPF19, PRPF31, PRPF38A, PRPF38B, PRPF4, PRPF40A, PRPF6, PRPF8, PRPS1, PRPS2, PRPSAP2, PRRC2A, PRRC2C, PSIP1, PSMA4, PSMB1, PSMB2, PSMC1, PSMC2, PSMC3, PSMC4, PSMC5, PSMC6, PSMD1, PSMD11, PSMD12, PSMD13, PSMD14, PSMD2, PSMD3, PSMD4, PSMD6, PSMD7, PSMD8, PSME3, PSPC1, PTBP1, PTBP3, PTCD3, PTER, PTGES2, PTP4A1, PTPMT1, PTPN13, PTPN14, PTPN23, PTRH2, PUF60, PUM1, PUM3, PURA, PWP1, PWP2, PYCR1, PYCR2, PYGB, PYGL, QARS1, QPCT, QSOX2, RAB10, RAB11B, RAB11FIP1, RAB11FIP5, RAB12, RAB14, RAB1B, RAB5C, RAB6A, RAB7A, RAB8A, RAB8B, RABL6, RACK1, RAD21, RAD23B, RAD50, RAD51C, RAE1, RAF1, RALA, RALY, RAN, RANBP2, RANGAP1, RAP1B, RARS1, RAVER1, RBBP4, RBBP5, RBBP6, RBBP7, RBFOX2, RBM10, RBM12B, RBM14, RBM14-RBM4, RBM25, RBM26, RBM28, RBM3, RBM39, RBM4, RBM42, RBMX, RCC1, RCC2, RCN1, RCN2, RCOR1, RDH13, RECQL, RFC1, RFC2, RFC3, RFC4, RFC5, RHOBTB3, RHOT1, RICTOR, RIF1, RING1, RIOK1, RIOK2, RLIM, RNASET2, RNF2, RNF213, RNF40, RNMT, RNPS1, RPA1, RPA2, RPA3, RPAP1, RPF2, RPL10, RPL10A, RPL11, RPL12, RPL13, RPL13A, RPL14, RPL15, RPL17, RPL18, RPL18A, RPL19, RPL21, RPL22, RPL23, RPL23A, RPL26, RPL27, RPL27A, RPL28, RPL29, RPL3, RPL30, RPL31, RPL32, RPL35, RPL35A, RPL36, RPL38, RPL4, RPL5, RPL6, RPL7, RPL7A, RPL8, RPL9, RPLP0, RPLP1, RPLP2, RPN1, RPN2, RPP25L, RPP30, RPRD2, RPS10, RPS11, RPS12, RPS13, RPS14, RPS15, RPS15A, RPS16, RPS17, RPS18, RPS19, RPS2, RPS20, RPS21, RPS23, RPS24, RPS25, RPS26, RPS27, RPS28, RPS3, RPS3A, RPS4X, RPS5, RPS6, RPS7, RPS8, RPS9, RPSA, RRBP1, RRM1, RRP1, RRP12, RRP15, RRP1B, RRP7A, RRS1, RSAD1, RSF1, RSL1D1, RSRC2, RTCB, RTF1, RTF2, RTKN, RTN3, RTN4, RTRAF, RUVBL1, RUVBL2, SACM1L, SALL2, SAP18, SAR1A, SAR1B, SARNP, SARS2, SART1, SART3, SBF1, SCAF4, SCAF8, SCAMP2, SCCPDH, SCO1, SCO2, SCRIB, SCYL1, SDC1, SDC2, SDF2, SDF2L1, SDF4, SDHA, SDR39U1, SEC11A, SEC16A, SEC22B, SEC23B, SEC23IP, SEC24B, SEC24C, SEC31A, SEC61A1, SEC61B, SEC63, SEH1L, SELENOF, SENP1, SENP3, SEPTIN11, SEPTIN2, SEPTIN7, SEPTIN9, SERBP1, SERPINH1, SET, SETD1A, SETD2, SETD5, SF1, SF3A1, SF3A2, SF3A3, SF3B1, SF3B2, SF3B3, SF3B4, SF3B5, SF3B6, SFPQ, SFSWAP, SFXN1, SGPL1, SHKBP1, SHMT2, SIAH1, SIN3A, SINHCAF, SIPA1L2, SIRT5, SKIC2, SKIC3, SKP1, SLBP, SLC16A1, SLC25A1, SLC25A10, SLC25A11, SLC25A13, SLC25A17, SLC25A3, SLC25A4, SLC25A5, SLC25A6, SLC27A2, SLFN11, SLU7, SMARCA2, SMARCA4, SMARCA5, SMARCB1, SMARCC1, SMARCC2, SMARCD1, SMARCD2, SMARCE1, SMC1A, SMC2, SMC3, SMC4, SMC6, SMCHD1, SMG7, SMN2, SMNDC1, SMU1, SNAPIN, SND1, SNRNP200, SNRNP27, SNRNP40, SNRNP70, SNRPA, SNRPA1, SNRPB2, SNRPN, SNU13, SNW1, SNX15, SNX18, SNX2, SNX6, SON, SORCS3, SPATA7, SPCS3, SPEN, SPIN1, SPINDOC, SPNS1, SPTAN1, SPTBN4, SPTBN5, SPTLC1, SPTLC2, SQSTM1, SRCAP, SREK1, SRP14, SRP54, SRP68, SRP72, SRP9, SRPK1, SRPK2, SRPRA, SRPRB, SRRM1, SRRM2, SRRT, SRSF1, SRSF10, SRSF11, SRSF2, SRSF3, SRSF4, SRSF5, SRSF6, SRSF7, SRSF9, SS18, SSB, SSR1, SSR4, SSRP1, ST13, STAG1, STAG2, STAU1, STIP1, STK24, STK26, STK39, STRAP, STT3A, STUB1, SUB1, SUGP2, SUGT1, SUN2, SUPT16H, SUPT5H, SUPT6H, SURF6, SUZ12, SV2A, SYMPK, SYNCRIP, TAF15, TAF2, TAF4, TAF8, TAGLN2, TARBP1, TARDBP, TARS1, TARS2, TBC1D10B, TBL1XR1, TBL2, TBL3, TBP, TCAF1, TCEAL1, TCERG1, TCF20, TCF25, TCOF1, TCP1, TDP1, TDRP, TECR, TELO2, TENT4B, TEX10, TFAM, TFCP2, THEM6, THOC1, THOC2, THOC5, THOC6, THRAP3, TIMM13, TIMM44, TIMM50, TJP1, TJP2, TLN1, TM9SF4, TMA16, TMA7, TMCO1, TMED10, TMED2, TMEM205, TMEM209, TMEM263, TMEM33, TMPO, TMX3, TNIK, TNPO1, TNPO2, TNPO3, TNRC6B, TOMM70, TONSL, TOP1, TOP2A, TOP2B, TOPBP1, TOR1AIP1, TP53, TP53BP1, TP53BP2, TPBG, TPP1, TPR, TRA2A, TRA2B, TRABD, TRAM1, TRAP1, TRAPPC5, TRIM24, TRIM25, TRIM28, TRIM32, TRIM33, TRIM37, TRIM5, TRIM65, TRIO, TRIP13, TRIP6, TRIR, TRMT1L, TRRAP, TSG101, TSHR, TSLIG3A, TSLIG3B, TSPYL1, TSR1, TTC21B, TTC34, TTF2, TTK, TUBA1A, TUBA1B, TUBA1C, TUBAL3, TUBB, TUBB2B, TUBB4A, TUBB4B, TUBB6, TUBE1, TUBG1, TUBGCP2, TUBGCP3, TUFM, TUT4, TXLNA, TXN, TYK2, U2AF1, U2AF2, U2SURP, UBA1, UBAP2, UBAP2L, UBB, UBE2I, UBR4, UBR5, UBTF, UBXN4, UFL1, UGGT2, UHRF1, UPF1, UPF2, UQCC2, UQCRC2, USP10, USP11, USP15, USP19, USP22, USP39, USP46, USP7, USP9X, UTP15, UTP18, UTP4, VAPA, VAPB, VARS1, VAT1, VCP, VDAC1, VDAC2, VDAC3, VIM, VIRMA, VPS28, VPS33A, VPS35, VPS37A, VPS37B, VPS37C, VRK1, VWA8, WAC, WAPL, WBP11, WDR12, WDR18, WDR26, WDR3, WDR33, WDR36, WDR43, WDR48, WDR6, WDR75, WDR76, WDR77, WDR82, WNK1, WRNIP1, XPC, XPO1, XPO5, XPO7, XPOT, XRCC1, XRCC5, XRCC6, XRN2, YARS1, YARS2, YBX1, YBX3, YEATS2, YEATS4, YME1L1, YTHDC1, YTHDC2, YTHDF1, YTHDF2, YWHAB, YWHAE, YWHAG, YWHAH, YWHAQ, YWHAZ, YY1, ZBTB33, ZC3H11A, ZC3H14, ZC3H15, ZC3H18, ZC3H4, ZC3HAV1, ZCCHC17, ZCCHC3, ZFPM1, ZFR, ZIC2, ZKSCAN1, ZMAT2, ZMYM1, ZMYM4, ZMYND8, ZNF146, ZNF207, ZNF217, ZNF239, ZNF326, ZNF507, ZNF512, ZNF516, ZNF592, ZNF598, ZNF687, ZNF711, ZNG1A, ZRANB2, ZSWIM8, ZYX
Column: Table2.XLSX-S2B_-_BRD9_AP-MS-Unnamed_2
Caption: Click here for additional data file

Paper: PMC8984119 (part 2 of 2)
